Paper: PMC7528598
Source: Rummagene, which extracts columns of genes from supplementary tables. Genes are given as human symbols even where the study used another organism, and not in the table's order.

Column: 12885_2020_Article_7416.nxml--gene
Caption: Univariate cox regression was used to investigate ARGs related with prognosis, 14 ARGs (TBK1, CAPN**2**)  ARGs associated with prognosisATG5TP73BECN1SIRT1VAMP7DAPK1ATG12CAPN1
Genes (29): SPHK1 VMP1 BNIP3 ITGB4 VEGFA GABARAPL1 PRKN APOL1 HDAC1 CDKN2A CXCR4 IKBKE ITPR1 DDIT3 ITGA3 BAX BID RGS19 BIRC5 ATIC FADD CASP1 BAK1 BCL2L1 TNFSF10 IL24 IRGM HSP90AB1 PPP1R15A

Column: 12885_2020_Article_7416.nxml--Gene_name
Caption: Univariate cox regression was used to investigate ARGs related with prognosis, 14 ARGs (TBK1, CAPN**2**)  ARGs associated with prognosisATG5TP73BECN1SIRT1VAMP7DAPK1ATG12CAPN1
Genes (8): ATG12 SIRT1 TP73 DAPK1 VAMP7 CAPN1 BECN1 ATG5
